Paper: PMC4999867
Source: Rummagene, which extracts columns of genes from supplementary tables. Genes are given as human symbols even where the study used another organism, and not in the table's order.

Column: srep31622.nxml--Gene
Caption: in five different SHL genes that can explain HL in five (4.9%) Turkish families (**Table 1**)  Causative variants identified in this studyMITFSOX10CHD7PTPN11KMT2D
Genes (5): PTPN11, KMT2D, CHD7, MITF, SOX10
